Paper: PMC13631627
Source: Rummagene, which extracts columns of genes from supplementary tables. Genes are given as human symbols even where the study used another organism, and not in the table's order.

Column: mmc1.docx-0-Gene
Genes (82): PSMD14 UCHL5 USP2 VCPIP1 USP18 OTUD7A USP9X USP32 USP20 BRCC3 USP54 OTUD1 USP1 USP31 OTULIN USP33 USP36 MPND DESI2 USP46 USP49 USPL1 PSMD7 USP47 USP48 USP37 USP29 USP28 JOSD1 USP13 PAN2 OTUD3 OTUD6B EIF3H USP8 UCHL3 USP39 USP35 OTUD7B USP5 ZRANB1 USP22 USP45 USP42 USP40 USP10 USP38 USP9Y USP21 USP50 UCHL1 USP12 USP7 USP53 MYSM1 CYLD BAP1 YOD1 USP4 USP14 PRPF8 USP30 USP11 USP25 OTUD4 COPS6 USP24 EIF3F USP3 OTUD6A USP44 OTUD5 JOSD2 USP43 USP16 USP26 STAMBP USP51 USP15 USP27X USP34 USP19
